Source: Rummagene, which extracts columns of genes from supplementary tables. Genes are given as human symbols even where the study used another organism, and not in the table's order.

Genes (1120): PTPRS MATR3 ADGRL1 DCAF6 C2orf72 GRIN1 ZSCAN30 GFOD1 TOMM40 ETFB ZNF587 CALM2 SLC45A4 ZNF207 CLP1 PHTF1 BBOF1 MNAT1 FRG1 SMIM14 CDH12 RBM8A CAND2 HADHB HYCC2 TNRC6B NUDC KCNIP2 SEZ6L RFTN1 SGIP1 OSGEPL1 PDPR SAMM50 RYR2 SRSF6 TBC1D7 BBS2 OGFR RPL15 FAABTP SOBP ASPHD2 TAGLN2 ATP5MC1 RWDD4 RXRB PPP2R2B DACT3 CHMP2A NOVA1 NSUN5 ANXA7 KAZN SBNO1 UPF3A FSTL4 CCDC92 FMNL2 ASH1L THOC5 AP1B1 THRAP3 FRYL ZNF587B XPO1 ZNF181 LSAMP MANEAL STK39 CCNT1 ZBTB11 NEGR1 KIF5A GIPC1 FBRSL1 MED13L GBP5 VPS13A WDR33 POM121 TANC2 CACNA1E C11orf65 RBBP4 RSKR ZNF440 MTCL2 ZC3H3 CNTNAP3B TUBB4B HAPSTR1 KIAA0930 QKI DUSP22 PABPC4 DSE TENT2 NBPF15 GTPBP6 CHFR ATMIN DDI2 CLCC1 ARFGEF3 SELENOH UBLCP1 LIN7C CNBP MFN1 RASL10B CFAP126 ZNF608 ITSN1 FAM168A TBCCD1 TRIM9 TPI1 TMED10 KHDC1 CSNK1G3 NFX1 DLST WAC SRGAP2C NFASC STOX2 LRP6 TRIM69 CYCS CUL7 FBXO21 ETFA PDCL TSPYL1 PHF10 FBXO15 HNRNPUL1 SPRED1 ADAR TUNAR CHMP4A SNRPD3 PAQR6 BOK SCGB2B2 SYT1 NDUFC2 CAMK2B PUM1 PSPN RRAGD KIF27 CNTN2 MCFD2 SRGAP2B ZNF721 PLEKHM3 UBE3A C1orf146 STK35 ZYG11B HERC1 GOLM1 IFNAR1 WDR7 RBM4 PCLO ANK3 MORC3 ZNF44 HDLBP RBL2 ZNF322 DESI1 NBPF10 TSC22D1 ZNF121 KLC4 KLC1 NUAK1 GSR TULP4 CNP ARL17A GPALPP1 MPHOSPH8 EAF1 NFE2L3 PRXL2A MPRIP RIMS3 AMD1 SULT1A3 CDK13 ABCA5 SYNE2 STAT5A CCNI CERS4 USP4 CTNNA2 DMXL1 WASHC2C ICMT SPATA31G1 FZD3 HMGA1 ZFP36L1 TAS2R30 RSL1D1 NDUFA10 ZNF529 PTMA YWHAE SFXN5 OTUD4 PLEKHH1 TPPP CADM2 LZTS3 ZNF33A TVP23B RALYL BLTP2 WNK2 EIF4E3 ATG10 YAF2 IFI6 SFMBT2 RBM39 DCAF8 AGPAT4 ACTA2 TCEA1 CCZ1 FMO5 DENR FER STAU2 MRPS30 CAMK4 ID4 GNPNAT1 MAP3K10 SGTB ZNF417 SURF4 PILRB KCNJ9 XPOT ATM POLR2E TMEM59 GPM6A ZNF91 MARCKSL1 PRKCI TBK1 ARHGEF12 SYNC RABL2B TEAD1 GPI CALM1 ZCCHC14 IRF2BPL ANKRD36 SMAD9 RAMAC CKMT1B REPS1 UBE2K ZNF638 ZBTB10 AHNAK2 PHKG2 SUDS3 VPS13B PRPF8 PPP4R2 JARID2 SYT15 TVP23C-CDRT4 YPEL4 MACF1 OTUD3 CTNNAL1 SMARCA5 TAS2R14 ZNF141 NXPE3 SUN1 ABCF1 ANKH LRRC7 CEP170B TAF1D IFT88 RORA CEP72 RYK GTF2F1 ZNF37A CTTN CELF1 NUTM2D RSRC1 NOTCH2 LRRC37B BTF3L4 CES2 NEDD4 ZNF875 GDI2 DFFA COX20 ZNF471 ZNF468 IGF2R GATAD2B PABPN1 SH3GLB2 APPBP2 BMPR2 C19orf25 RRAS2 FBXL2 AGGF1 FMC1-LUC7L2 NPIPA1 LUC7L2 PSMB2 CPEB3 SPDYE1 GGA2 SPNS2 EIF2B5 CIC KIAA1328 CTDSPL DLGAP1 SLC8A1 CKMT1A TNRC6A RIF1 SNRNP27 MRNIP ABI2 PPP2R2C PCYT2 NUCKS1 CD59 AK4 ANP32A DNTTIP2 ODF2L MTSS2 ACACA RBMS1 SORBS1 OSBPL8 RNF157 CCNK KIAA2013 PLEKHA2 TCP11L1 CD47 PLCH2 TBL1XR1 ARMC8 NFIX OGA VWA5B2 INO80E ARHGEF7 RANBP3 SHANK2 HDGFL3 EPN2 STRN SERINC1 EPHB6 MAP3K7 MIPOL1 ARHGAP21 NEK4 CBX5 CHORDC1 PRDM4 ATRNL1 PAPOLA GATD3 PHC3 KCNIP4 INIP RPL27 EXOG RBM6 ZNF783 SPTAN1 SHISA9 NPIPB5 SAMHD1 PEDS1 GOSR1 IPO5 DIRAS1 TMX4 SLC39A7 GPC1 SCD5 PAK2 MXI1 ZNF746 ZNF655 CCDC82 NRXN1 BMP2K BLOC1S6 CCDC122 PTPRA SNURF RILPL1 RPL32 SINHCAF KBTBD6 EPB41L1 MFSD11 SSR1 PPP3CA PRNP NDUFB5 ZIM2 PARP11 ZNF592 CGGBP1 SRGAP2 TOMM20 NECAB1 ENTPD1 ERBB4 CNTNAP2 CTNND1 TTLL7 NPIPB11 ZCCHC7 FAM110B CLASP2 CSPG5 PDAP1 RASA4 TBCB TNFRSF21 KCTD9 UBE2H RERE PA2G4 RPL24 FSD1L S100B CABP1 PDIA3 FAM228B RIMS1 WNT5B MBTD1 TMT1A ZNF704 TRAPPC9 ELP2 ZNF641 INPP5E PMS2 RBAK CDH22 SIL1 RAB11FIP4 MTCH2 SEPHS1 UFM1 SPAG9 KCNN2 ARMH4 ZMIZ2 NCR3LG1 YES1 ESR2 GAREM1 NCS1 ACSL3 ANKAR EXOC3 NALF1 SPECC1 KIF3A HEXIM1 CASP8AP2 MRPS22 DGCR6 HYDIN BLTP1 SPEN SNN DNAJB14 PAQR3 GRIA2 SELENOT UBE2M NELL2 MLLT1 MKRN1 USP5 AAMDC PLEC SEC22B ETF1 POFUT3 GSN SLC1A2 MZT2B TCAF1 CRTC1 KCNQ2 ASCC3 SCD FBXL14 RBM14-RBM4 ACTB FASTK STRC RING1 LRRC41 IGIP AEBP2 KCNH1 ENSA TJP1 SACS CCDC144A NCOA6 MYT1L MTPAP DUSP3 GFPT1 HSD17B1 CADPS CWC27 VPS16 DCTN4 KLHL12 PPP2R2A SLC39A5 SLC9A4 AKAP11 MAPK8IP1 CYRIB ADARB2 SCG3 EIF4E NEIL1 STX1B GALNT2 RBBP6 NKAIN2 DNM1 CNTN1 GNAQ ATP9B FAM120B ZNF780A CCDC88A ZBTB47 RGPD5 KIF1B AXDND1 SLC35F5 DDX19A FAM185A GIPC2 SNRNP200 SORT1 SOD2 SRP9 ZNF397 PCMTD2 YIPF4 KCTD12 SCAMP5 ROBO2 NBPF9 H1-4 INTS4 GOLGA3 ADGRB3 CPNE3 MAGI1 DICER1 STAG1 PPP1R16B ADAMTSL3 SF3A3 APOL4 HNRNPU PDE4B NBPF1 COA8 SEL1L MTDH RPS16 LONP2 SQSTM1 ANK2 RPL7L1 PPP4R3B SLC4A4 PSPC1 PSIP1 GABRB3 SEZ6L2 C5orf22 TRABD2A ACOX1 RBM26 CRYM STARD5 NPIPB4 PEG3 GPR37 VPS53 ATP2B1 ZMAT3 MINK1 LETM1 TNFAIP1 ALDH6A1 BOD1L1 APC2 DCUN1D1 POLR1E MIGA1 ADCYAP1R1 FRY TENM4 RGS7BP MYO18A GOLGA2 SLC44A1 FAM107A RAE1 NME9 RGPD8 RGPD6 GFOD2 PABPC1 BCL2L2-PABPN1 PLXNB1 R3HDM1 MRPL50 TMBIM4 RPS3A NPB GTF2I COMT MT2A PTPN18 SPCS3 SH3PXD2A COPA ZNF419 NRAS MYO3B RCN1 PLGLB1 USP6 NRCAM AIDA ACADSB PCCB PHAX RPP14 CCDC6 PRICKLE2 MRPS10 ATP5MC3 RBM14 UFD1 NRXN3 BEST1 PSMD12 PEDS1-UBE2V1 DMGDH UBXN4 CYP46A1 LRRC37A2 GON4L C8orf33 FOXO3 SND1 CD68 WSB1 DIP2B LSS CADM3 CACNA1B ZNF148 TAPBP FAM133B AGBL5 METTL6 SIK3 RGS11 MGAT5 PIGH ITPK1 UBE2V1 SH3D19 RAPH1 TK2 BACE1 UBC FRK ATP5IF1 GCSH PCNX2 RASA4B LMAN1 EEF1D AKT3 KCNJ3 ACOT2 YPEL1 MAN1A2 TM6SF1 MDH2 SMG5 ZNF219 TRIB2 MAPK10 GABBR2 CERS6 TATDN2 SUZ12 METTL2A GLS BLCAP EZH1 KSR1 SLC43A2 NPIPB3 CROCC ZNF106 NIPSNAP1 DIP2C MAP2K4 HIPK2 ANKRD40 HLA-F TMX2 KIAA1143 BIRC6 COPS2 FSIP2 SON ZNG1A ZMYM4 PPM1B NUP98 UBE2R2 WASL EEF2K HDDC2 NPIPA7 NBPF3 DPH7 ATP5F1A ZNF609 FAHD2B GRID2 KCNQ1 VKORC1L1 STAT1 COX4I1 SNAPC3 DCUN1D2 CIAO2B MYLK PPM1F TCERG1 TVP23C ELF1 UBE2D2 N4BP2L2 CSNK1A1 OSTC VHL TSGA10 PTEN CDR2 HDAC5 SIRPA AHNAK RBM7 CRCP ZNF708 STMN1 KIDINS220 SLC25A51 CCNI2 DPY19L1 EXOC6B TIMM23 METTL2B CPD NEFM PTP4A2 ZNF506 NBR1 SLC9B1 MAPRE1 CTNNBIP1 RAB3GAP2 GRIA4 CAP1 ORC6 PDXDC1 ZNF324B PAICS DENND1A STAMBPL1 UQCRB FGF14 HOOK3 CNPPD1 IGFBP7 TMEM63B PIK3CB SBF1 ROCK1 ARB2A NDUFC2-KCTD14 GRIK2 CDC42BPA TTC3 ADGRL3 ZNF445 LRRC37A3 VEZF1 PKD1 CLN8 RGPD1 ATG4B FBXO34 SEC16A BMS1 PYGB DNAJC9 SSR3 CELF2 PRRC2B NUP153 CYFIP2 MRPS16 C3orf62 OXNAD1 SDCCAG8 RNF115 STRBP DAZAP1 ZCCHC2 SCN1B CXXC5 KCNA1 DST GOLGA8S PDE1A ACSL6 PHF14 IQSEC3 NBPF11 STX6 SPG7 CISD2 RTN1 KIF21B LAMTOR3 PEX6 GOLGA7B PPIA HIGD1A DENND5B SLC35E2B PDPK1 C12orf76 DNAJC5 LONRF2 ZNF493 POU6F1 NUS1 ANKRD10 DMAC1 HERC2 TRPM7 SMC3 NPEPPS GALNT13 FTH1 NNAT PARP8 SETD3 KPNB1 BCL2L14 MYORG AP3S2 HIRIP3 CDK11B NFAT5 TMEM45A THY1 UCHL5 CASKIN1 EIF4B THAP12 SDHAF4 PSAP UNC80 CFAP54 GIGYF2 CIPC CAMSAP1 ZNRF2 ZSCAN32 LMTK3 RBSN ELF2 ANKRD36B IPO13 WBP4 SMARCA4 FAM86B1 WDR17 MYO6 TTC28 AMER2 ZNF584 NEFL EIF4A1 HPS4 CRTAC1 C17orf75 LARP4B LMO4 C2CD3 WDR6 IFT70A DNAJA1 LDLRAD4 NFIC PLCL1 MARK4 TF NEDD4L DOCK3 CACNB4 RPL36AL AHI1 ABCC9 COMMD4 TPD52L2 ZNF710 INTS1 SESN1 ITSN2 LZIC ABR UNC79 ANKRD13A ISOC2 SPTLC1 TYW1 RPS23 UNC5A ACBD7 RSRC2 P4HA3 TCF4 TLK2 NCOA1 CCDC126 FMN2 PARP6 TMSB10 FLNB KIF3B SLC6A17 PDCD7 MRAS DONSON RIMS2 POM121C SKP1 CAND1 SNX1 TMTC4 NPTX1 CPE PRR4 MCM4 SNRPN PNISR SDHA PLXNB2 R3HDM2 PLEKHA5 ANKRD36C ZNF28 COX18 UBXN2B MFSD6 SAR1A LDHB ARF6 ASTN2 NECAP1 H4C12 GLUL HPCAL4 MAP4K5 SPRN UGCG FKBP3 PZP SLC6A7 RNF138 DLG2 DDX6 ZNF814 CXCL9 EEF1AKMT2 TM9SF1 HIPK3 ARPP21 ATP1A2 JMY CREBZF GSK3B AAK1 UBAC2 CEBPZ STAG3 FAM193B PDE4DIP MBNL2 RASSF4 NUDT16 PIP4K2A GTF2H2C FAHD2A HOMER2 CLSTN1 BPTF PPP1R9A PVRIG ALMS1 KIF21A TMED4 ATP8A2 HLA-B EDIL3 ARHGDIG SMPD4 IPO7 BRD9 FTO CDS2 GCC2 HLA-E LMTK2 MXD1 CDH10 TLDC2 SRSF2 KCNH7 EXOSC6 PPP1R14B PCDH9 AKNAD1 DCAF16 HTT WARS2 LPXN AKR7L NSG2 TAOK1 UGT8 MAPT CACNA1D MYH14 STRAP TERF1 NKIRAS1 NLGN2 PINK1 ATG16L1 SMG1 ARL2BP SEMA6D FUT1 PLEKHG1 MTA3 PPME1 UHRF2 RPL37 SMAP2 NYAP1 CFLAR FRA10AC1 NDRG4 SAV1
Column: NIHMS1534152-supplement-5.xlsx-ASE_HGNC-ba41_ctl
Caption: control groups providing further confidence in the reproducibility of these results (Fig. 3c and **Supplementary Table 3**)

Genes (1152): MCU CRTC1 XPOT SARS2 ZNF823 SRSF6 VPS13A TRIB2 CCSER2 ZIM2 POU6F1 HSD17B1 P4HA3 CALM1 FAM120B N4BP2L2 LAMTOR3 STK39 RIMS2 ARHGDIG H1-4 MAPKBP1 YTHDF3 UBE2H DENND5B EIF2B5 JMJD1C PHTF1 C5orf22 CYCS DCUN1D3 WDR33 MAN1A2 PSMB2 CXXC5 UBE2M LZTS3 NFAT5 LRRC41 SULT1A3 MTDH ZNF638 DMAC1 ARFGEF3 PLEKHH1 DONSON BOK DNAJC5 POFUT3 ENTPD1 SYNE2 EPB41L1 PNISR MXRA7 GOLM1 CCSER1 RPL24 ATG16L1 SKI RPL32 CATSPER2 GRIN2A SCN3A CCNI NME9 GCNT7 NBPF12 NFIA SMIM14 NALF1 FER USP4 ZNF100 SLC39A7 DCUN1D1 CCDC136 TCAF1 SLIT3 GLS STMN3 ABCF1 PSMD12 ATG4B RINL PITPNM3 LRP1B ALMS1 SYNC MYO6 ASTN2 SLC39A5 SLC6A7 PIP4K2A MFSD11 SUN1 ANXA11 KHDC1 CYFIP2 HYCC2 TNRC6A GAREM1 PHACTR3 GSN PDPR PYGB NRCAM LONP2 SIRT2 UBE2R2 PLEKHM3 ADD3 STRAP ZNF736 SYT15 ETF1 VMA12 ADGRB3 HIRIP3 STAMBPL1 SLC35F5 SNURF KCNH1 CCDC6 RNF115 ANKRD40 BTBD3 SCG3 SUDS3 PDPK1 ANP32A FAM185A TBL1XR1 MAP7 TRA2A MRPL48 ANKS1B IGFBP7 GSR NSUN5 DICER1 CSNK1G3 IFNAR1 CERS6 SPECC1 MIGA1 MZT2B FGF14 DCUN1D2 RBFOX1 PTPN4 VHL INIP WDR7 CROCC ATP5MK DGCR2 STXBP5L SHISA9 KIDINS220 UBE2D3 CD59 CLSTN1 STX1B CCNT1 GOSR1 ZNF655 PHAX ARL2BP KCNIP4 PPP1R14B RHOBTB2 PDIA3 FSIP2 TCF4 MCFD2 TERF1 COMMD4 MFN1 BLTP1 DMGDH AKAP11 SSR3 PINK1 NBPF1 TRIM9 OSTC AHNAK2 WDR6 PPP3CA CCDC126 ALDH6A1 TAPBP KIF21A GNPNAT1 KCNAB2 PAQR3 ICMT SLC25A27 SLC1A2 SMARCA4 PAQR6 UBE2D2 GRK4 IRGQ ZDHHC11B CAND1 UPK3B NEDD4L ZNF493 CFAP126 RAMAC NDUFB5 NDRG4 CELF1 MORC3 SRRM4 CFLAR ZNF33B STAU1 ZNF254 NUP50 PRKAR1B SLC24A1 EIF4B NKAIN2 NPIPB5 KCTD9 FKBP3 SAMD4A CCND2 KCNJ9 RCN1 TRAK1 UBE3A ZC3H3 USP15 CADM1 RPL7L1 SEL1L ZNF91 NOVA1 GOLGA8A KCNAB1 POLK CIPC SCD5 CACNA1A FAHD2B PLEC ABHD17A AIDA ANKRD18B ZNF708 SRGAP2B FDX1 MAPRE1 BMP2K AP3S2 RGL4 PDE10A HERC1 SCAMP5 ZNF44 PSAP FAM110B VPS13C PIK3CB CEP78 MLLT3 PMS2 TMEM186 IARS1 OPCML SMG5 ORC6 ZNF417 SP1 TOM1L2 EIF4A1 HIPK2 ZBTB11 ID4 ELP2 AKT3 OXR1 ZNF140 FOXO3 KCNQ1 SH3PXD2A TMEM248 PRSS51 PRDM4 R3HDM2 ZDHHC11 TRMT9B FAM13C ATP8A2 MAN2B2 SLC38A1 SARM1 NEBL PEX6 STAG3 TOLLIP FAM107A GTF2H2C NPIPA7 COA8 RERE HNRNPU ADAMTSL3 BPTF CASP8AP2 ZNF337 OSGEPL1 ZNF320 SAR1A NUTM2D ZNF121 ZCCHC14 DST KCNJ3 RAB11FIP4 MYO1D UBAP1L SCGB2B2 ATP9A SRGAP2C RNF138 ACTB VWA5B2 RAE1 THRAP3 ESR2 BRWD1 MPHOSPH8 CADM2 SNRPD3 BMS1 NUP153 SLC4A4 SPCS3 KIAA2013 ECHDC2 RSRC2 NXPE3 KAZN ATXN7L3 RBM7 PHKG2 UHRF2 ZNF721 RBBP6 RNPC3 CAP1 KCND2 MYH14 CLSTN2 SFXN1 CMSS1 HECA RBM4B RETREG2 SON SPTAN1 CDH22 ZNF578 ZNF701 NEDD4 C6orf89 EIF4A2 RBM14 RBM26 DCTN4 CNBP KIF1B FTL WSB1 MPRIP SH3GL2 BLZF1 DENND4A SCN1B SRSF2 PAK2 KLHL12 HAPSTR1 GIGYF2 MON2 KIAA1958 HOMER2 SMG1 DNM1 ZNG1A DOCK3 FRK RBM39 UFM1 ANKH TCERG1 ATP2B1 CRCP KAT2A OTUD3 NUS1 RGS11 STAU2 COQ10B POLR2J3 ARPP21 ZNRF2 AXDND1 DNAJA1 WNK2 PILRB APP DUSP8 ZNF600 CAND2 ESYT2 TM9SF1 PPP2R2C SNX1 C11orf65 MGAT4A NBPF10 SUZ12 DIPK2A RSL1D1 FNTA EIF2AK2 SLC24A2 FAM219A CNTN1 HDDC2 GALNT13 ZNF135 MRPS30 MYO18A PLXNB2 CCDC144A MNAT1 CCDC88A ZNF471 RTN4R RRAGD MTSS2 DDX17 PA2G4 CAMK4 FMO5 PDXDC1 TAS2R14 CPEB3 GLCE MYORG TRAPPC9 UBC PRPF40A C3orf62 ARHGAP21 ZDHHC2 PABPC1 DNAJC9 ARL4A NPIPA5 THAP12 DPY19L2 UFD1 CTNNA2 SLC45A4 TRMT5 FRY BLCAP SPAG9 CIAO2B METTL2B MTCH2 SERF2 ZYG11B SPG7 ASPA HIVEP1 MYT1L SPTLC1 GRIA4 FLNB LONRF2 NEGR1 ATP5MC1 SNRNP27 ANKRD17 EPN2 ZC3H6 SAMHD1 CCDC92 CADPS2 NIPSNAP1 TIA1 GBP5 LZIC DHDDS HNRNPL CALM2 DNAJB14 CDK11A ERBB4 WTAP CADPS TUBG1 C1D DNAJC6 ANKRD36B SF3A3 KHNYN RELN CKMT1A ABR CDR2 GPI MIER3 RPL36AL YWHAE RBM15 PRRC2C ZNF746 GGA2 FNBP1 TUBB3 ZNF219 FAM13B LRRC37A2 ATP5F1A SRP9 KCNA1 NFASC NPIPB11 SNAPC3 JARID2 CERK CBS SYNM CTNNAL1 KLF6 ANKRD10 BMPR2 CRYM TLCD4 CDK13 CLCC1 BCL2L2-PABPN1 LIN7C ATP9B ZNF43 OTUD4 SEMA6D STRC PKP4 ABLIM1 MIMS2 DPH7 ZNF709 MGAT5 CDH12 PEDS1 PTMA PVRIG KIF3A SDCCAG8 TEAD1 TBK1 EEF1D CUL7 ZNF783 PARP6 CREBZF PCCB ZNF181 STRBP ZNF37A DEFB109B PDE1A CDK8 PRNP PABPN1 NBPF15 TXNRD1 CD47 NUDT16 C2CD3 MRPS10 MRPL50 VPS13B VEZF1 SND1 BLOC1S6 SLC9A4 CXCL9 DCAF8 PPP1R16B ATP5IF1 AGBL5 ETFB CGGBP1 TRIO SOBP PDE5A DNAJA4 UBE2V1 CYRIB ZNF718 FN3KRP CFAP54 STARD5 FAM193B JMJD7-PLA2G4B TUNAR LRP6 HIPK3 OGA RASA1 NPEPPS WDPCP RIMS3 ZNF106 RBSN SLC35E2B RBAK UNC80 ACADSB H2BC18 NLGN1 POLR1E APOL4 AMER2 HYDIN SH3D19 BCL2L14 COG3 RYK CCAR1 FOXN2 ACOX1 CCZ1 ZNF468 FBXO34 LRRC37A SEZ6L2 RING1 SKIC8 DLG2 DUSP3 SORBS1 CPE ACSL6 CCDC25 PSPN RPH3A UQCRB PDE4B AP1B1 ZNF529 MTCL1 TMBIM4 PEG3 HLA-B ATMIN FASTK CHFR ZNF592 ANXA7 PATJ ZNF587B FAM135A IRF2BPL EIF4E RANBP3 ZNF780A UBXN2B IFIT3 ABAT PRRC2B GCC2 TIMM23 GPM6A SDHAF4 ANK3 MINK1 SETD9 ZNF710 RTN1 HTT SELENOH PCYOX1 VPS53 NFIC ZNF286A ZNF773 TENT2 RPL15 SPOCK1 KIF27 ROCK1 PHF14 COX20 ATP5MC3 VKORC1L1 ZNF419 GPC1 GCSH ZNF814 HERC2 PHC1 TPD52L2 KLC1 PACS2 SPHKAP SPEN NFIX SACS MED13L RUNX1T1 BIRC6 ACOT11 YIPF4 TRIM69 RYR2 PHF10 NCS1 NKIRAS1 E2F6 CCT7 CD68 PPM1F ARF6 GTF2I AGGF1 UNC79 ANKRD65 STK35 DDI2 GRK3 DESI1 ELF2 TTC3 ZBTB47 FAM133B ELF1 KCNQ2 POMT1 FRYL ADCYAP1R1 POGZ AK5 SGTB RAPH1 MAP3K7 RRAS2 MIPOL1 IQSEC3 ASCC3 SEMA4D DENND1A SHPRH CHMP2A ZNF439 PHYHIPL RALGAPA1 EZH1 ASH1L TIAM1 DENR FGFR1 FAABTP XPO1 AKR7L FBXL2 RGPD6 AHNAK MORF4L1 GPATCH8 GTF2F1 GDI2 HECW1 SOCS5 TMEM45A PLA2G4B PIK3R3 TVP23B EXOC3 SYT1 PCLO ROBO2 PTPRS RRP7A SLC44A1 ZMYM4 SRGAP2 GTPBP6 ZFP36L1 BOD1L1 STAT1 SBF1 TNFAIP1 FBRSL1 LPXN BACE1 ZBTB10 CPSF6 LIPA TRPM7 MFSD6 SNN APC NUP98 SNRNP200 RORA PDAP1 RGPD1 PCMTD2 GFPT1 SAMD12 INO80E PARP8 MSTO1 SMPD4 ITSN1 TMEM230 ODF2L ANKAR C8orf33 WBP4 CISD2 TULP4 DLGAP1 UPF3A KBTBD6 LSS GATD3 CREBBP DPP6 SERINC4 CACNB4 MRPS22 SEC22B NUCKS1 RIMS1 USP5 AAMDC SMAP2 GOLGA8B ADGRL3 ZMIZ2 HLA-F RNF4 S100B DFFA EEF1AKMT2 LSAMP RNF146 PPP2R2A ZNF433 HGSNAT RBL2 SDHA SEPHS1 KANSL1L ERCC3 LRRC37A3 MAP4K5 PTOV1 ARL17A CAMSAP1 DMXL1 ZNF704 PDCD7 ZNF322 SPATA22 SPATS2L IPPK ZNF280D PEDS1-UBE2V1 REV3L GRIK2 PGM2L1 HPS4 C1orf146 MT2A NBR1 RBM14-RBM4 TMX4 MRPS16 PARP11 NOTCH2 NDUFA10 RGPD5 ZNF28 C2orf42 NFE2L3 NDUFC2-KCTD14 NPIPB3 IPO7 NBPF11 RABL2B INPP5E RXRB LETM1 AKNAD1 SFMBT2 PHC3 ZNF397 TBCB RTF2 YAF2 RWDD4 PDE4DIP MCRIP1 CADM3 ABI2 INPP4A FBXO17 TMT1A SLC9B1 UBQLN4 ETFA NCR3LG1 SMC5 DLST MBNL2 CPNE6 ATRNL1 FAM86B1 KLC4 TCEA1 ZSCAN32 SARNP PLXNB1 MKNK2 NCOA6 KLHL3 ARL17B TSGA10 HMGN2 ANKRD36C PZP RPL37 HNRNPUL1 CNPPD1 DAGLB DNAJA2 ATM TNRC6B SMAD9 H2AZ2 ANKRD28 MXD1 PLEKHG1 CHD2 TMX2 TYW1 PLGLB1 ZFP14 HP1BP3 KANSL1 HDAC5 STX6 WSCD1 RPS3A USP6 TAF1D PTEN HMGA1 PHRF1 SNAP25 RPS29 RALYL NBPF9 PPP4R2 ZSCAN18 MKRN1 HOOK3 ZSCAN30 THOC5 RGS7BP FRA10AC1 GFOD2 ZNF506 PPME1 SMARCA5 GRIA2 ANKRD36 SNRPN SLC25A51 NOMO1 CHMP4A SFI1 AK4 TENM4 PKD1 RPRD1A PPP4R3B CPD PLEKHM1 MAP6D1 TTC28 CSNK1A1 CTNNBIP1 SPATA31G1 ZNF875 ATP1A2 RBM8A INTS4 IGF2R NUDT3 LRRC37B ACTA2 SYNE1 PAPOLA CLASP2 CCDC122 STAT5A ZNF33A RPS23 MTCL2 DPY19L1 YES1 ZNF148 SOD2 SMC3 MYO3B ZNF609 NRXN1 FBXO15 NPTXR ASPHD2 CTNND1 DGCR6 TMED4 RBBP4 TK2 HERPUD2 GABBR2 PAX6 ERI2 FKBP1A ZNF83 RAB3GAP2 POM121 TAOK1 PRKCA RGPD3 ACOT13 ISOC2 SMARCA2 NUDC DDX19A CAMK2B ATG10 CCNI2 ZNF611 MBTD1 CKMT1B KIAA1143 FSD1L HADHB MAGI1 COPS2 ADARB1 RBM6 NBPF8 EXPH5 GARNL3 METTL2A RBM4 NEK4 ENSA RSKR ATF7 RIF1 CDC42BPA INTS1 CTDSPL MCM4 CES2 KCNIP2 TLK2 PSPC1 RBMS1 CCDC66 VTN TATDN3 IFT122 ZCCHC2 SKP1 ECPAS BBOF1 WARS2 RASA4B FAM228B XRN1 CDK11B ARMC8 JMY RAD51 PIGH FAM168A MARK4 DAZAP1 DPP10 ZXDC UQCRC2 NDUFC2 GOLGA8S DYNC1I1 SGSM2 NRAS FAHD2A BBS2 PRKCI CACNA1B FBXO11 FRG1 KPNB1 ZNF587 PRR4 QKI DGKG MZT2A RCC2 NPTX1 PTPRN2 NPIPB4 ZNF141 ASPH NKTR RGS7 TLDC2 TNPO1 NRXN3 TTLL7 OSBPL8 GRID2 NPIPA8 MOAP1 ANK2 KIAA1328 CWC27 CDS2 ZNF445 YWHAB DMTF1 COPA
Column: NIHMS1534152-supplement-5.xlsx-ASE_HGNC-ver_ctl
Caption: control groups providing further confidence in the reproducibility of these results (Fig. 3c and **Supplementary Table 3**)

Paper: PMC6750256 (part 4 of 11)
